Paper: PMC8830959
Gene lists read by software from the paper's tables and supplementary files (Rummagene). Names were converted to human gene symbols, whatever the organism studied; row order is not kept.

Column: 40267_2022_Article_899.nxml--Variables
Caption: Table **2**  Results of knowledge surveyTruen (%)K1K2K3K4K5K6K7K8K9K10
Genes (7): KRT1, KRT10, KRT3, KRT4, KRT5, KRT7, KRT9
